Paper: PMC11406990
Source: Rummagene, which extracts columns of genes from supplementary tables. Genes are given as human symbols even where the study used another organism, and not in the table's order.

Column: msystems.00628-24-s0002.xlsx-DMP-gene
Genes (127): ABLIM1, ADCY9, ADGRB1, AGPAT2, ALDH1A3, AMN1, ANGPTL2, ANGPTL5, AP2A2, ATXN2, AXIN1, BRDT, C1orf198, CCDC59, CDC42EP3, CDH4, CFAP161, CFLAR, CHFR, CHRNA4, CIT, COL27A1, CPVL, DCAF11, DEF8, DEFA4, DGCR2, DTYMK, DYNC1H1, DZANK1, EFS, EPN2, EXOSC10, FN3K, FOXB1, GABRB2, GALNT9, GAREM1, GBX1, GCLM, GET4, GGT7, GLIS1, GLP2R, GSK3B, GYG1, H3C8, HEXIM2, HNRNPF, IGSF21, IPO9, ITPR2, JAKMIP1, JMJD1C, KCNH1, KCNQ1, KYAT1, LAMB2, LGR4, LRBA, LRRC27, MACROH2A1, MAD1L1, MADD, MAP2, MAP3K14, MAP6D1, MATK, MCM2, MOCS2, MREG, MRPL18, MRPL58, NECAB2, NFASC, NPC1L1, NT5C, PANK4, PCBD2, PCDH1, PCDHGB5, PDE4A, PHTF2, PHYKPL, PKD1L2, PKM, PLA2G3, PLEKHH3, POU2F2, POU6F2, PRKG1, PSKH1, PWWP2B, RALGAPB, RALYL, RARG, RASGEF1C, RASSF4, RBFOX3, RBM28, RFC2, RLIG1, RNF216, RPH3A, RPIA, RPTOR, RTF1, SCARA5, SERPING1, SGCD, SLC29A1, SLC35F4, SLC45A4, SLIT3, SMARCA4, SYNDIG1, TBC1D22A, TBCD, TBCE, TCAIM, TOP3A, TRAF5, TRAK2, WRAP73, YDJC, YPEL5, YWHAQ

Column: msystems.00628-24-s0002.xlsx-DMR-gene
Genes (32): ABLIM1, ACSS2, AMZ1, APOC3, C1orf198, CDC42EP3, CDH4, CFAP210, CHFR, CIT, DEF8, ECSIT, FMNL3, FN3K, GBX1, JMJD1C, KCNQ1, MAP3K14, MCM2, MED6, MRPL18, PHTF2, PLA2G3, PLEKHH3, RARG, RBFOX3, RLIG1, RPTOR, SHANK2, TOP3A, TRIM68, ZNRF4

Column: msystems.00628-24-s0004.csv--Gene
Genes (40): ABLIM1, ACSS2, AMZ1, APOC3, C1orf198, CDC42EP3, CDH4, CFAP210, CHFR, CIT, DCAF11, DEF8, DEPP1, ECSIT, FAM234A, FMNL3, FN3K, JMJD1C, KCNQ1, MAP3K14, MCM2, MED6, MRPL18, NRL, PER3, PHTF2, PLA2G3, PLEKHH3, PMF1, PMF1-BGLAP, RARG, RASSF4, RBFOX3, RLIG1, RPTOR, SHANK2, SPEG, TOP3A, TRIM68, ZNRF4
